Paper: PMC9540967
Gene lists read by software from the paper's tables and supplementary files (Rummagene). Names were converted to human gene symbols, whatever the organism studied; row order is not kept.

Column: AIAN-25-722.nxml--Gene
Caption: of them are autosomal recessive, except OTCD, which has an X-linked pattern of inheritance [**Table 1**]  Genetic mutations in different urea cycle disordersCPS 1OTCASSASLARG1NAGS
Genes (5): NAGS ARG1 OTC ASL ASS1
